Paper: PMC7571256
Source: Rummagene, which extracts columns of genes from supplementary tables. Genes are given as human symbols even where the study used another organism, and not in the table's order.

Column: v1.xml-Table_1-Nearby_genes
Genes (5): EPS8L3, NTN4, STC1, TBX3, UBAP2

Column: v1.xml-Table_2-Nearest_gene
Genes (8): BMP2, EIF3H, GATA3, NXN, OCA2, PITX1, PRICKLE1, SLCO2A1
